Paper: PMC2918676
Gene lists read by software from the paper's tables and supplementary files (Rummagene). Names were converted to human gene symbols, whatever the organism studied; row order is not kept.

Column: v1.xml-Table_1-Cytokine
Genes (6): IL18 IL17A IL2 IL1B IL22 IL5
